Paper: PMC6827304
Gene lists read by software from the paper's tables and supplementary files (Rummagene). Names were converted to human gene symbols, whatever the organism studied; row order is not kept.

Column: zbc16198.nxml--Gene_name
Caption: least two out of three biological replicates, to leave 24 proteins (Fig. 4A and **Table 3**)  Proteins from interaction networks important for morphine signalingThe proteins and average log2 values are listed for interaction networks identified as important for morphine signaling shown as a heat map in Fig. 4A. Biotinylated proteins in HEK293 cells transiently expressing MOR–APEX2 were isolated and identified following stimulation with vehicle, DAMGO or morphine for 60 min. Data are expressed as the log2 change compared with vehicleDAMGOACP1ALDOAANXA7ARF1CASP14CDV3CTSDDDOSTDSC1DSG1ELAVL1FABP5IMPDH2JUPMAP4NEFLNEFMOCLNPARP1RAB7ARACK1RANRCC2VIM
Genes (24): ACP1, RAN, CASP14, VIM, NEFM, PARP1, RCC2, MAP4, FABP5, DSG1, ELAVL1, ANXA7, RACK1, DDOST, OCLN, ALDOA, NEFL, RAB7A, IMPDH2, JUP, CDV3, CTSD, ARF1, DSC1
